Paper: PMC12868644
Gene lists read by software from the paper's tables and supplementary files (Rummagene). Names were converted to human gene symbols, whatever the organism studied; row order is not kept.

Column: 41467_2025_68048_MOESM1_ESM.pdf-12-KCNF1; 41467_2025_68048_MOESM1_ESM.pdf-12-KCNF1_1; 41467_2025_68048_MOESM6_ESM.pdf-0-KCNF1; 41467_2025_68048_MOESM6_ESM.pdf-0-KCNF1_1
Genes (11): GRIK3, GRIK4, GRIN1, KCNB2, KCNC2, KCNC4, KCND3, KCNH1, KCNK3, KCNK5, KCNQ3

Column: 41467_2025_68048_MOESM1_ESM.pdf-12-KCNF1_2; 41467_2025_68048_MOESM6_ESM.pdf-0-KCNF1_2
Genes (11): GRIK3, GRIK4, KCNA1, KCNB2, KCNC2, KCNC4, KCND3, KCNH1, KCNK3, KCNK5, KCNQ3

Column: 41467_2025_68048_MOESM11_ESM.xlsx-Fig_7A-Gene
Genes (13): GRIK3, GRIK4, GRIN2A, KCNA1, KCNB2, KCNC2, KCNC4, KCND3, KCNF1, KCNH1, KCNK3, KCNK5, KCNQ3

Column: 41467_2025_68048_MOESM11_ESM.xlsx-Fig_S7A-Gene; 41467_2025_68048_MOESM11_ESM.xlsx-Fig_S7B-Gene
Genes (126): DLG4, GRIA1, GRIA2, GRIA3, GRIA4, GRID1, GRID2, GRIK1, GRIK2, GRIK3, GRIK4, GRIK5, GRIN1, GRIN2A, GRIN2B, GRIN2C, GRIN2D, GRIN3A, GRM1, GRM2, GRM3, GRM4, GRM5, GRM6, GRM7, GRM8, HCN1, HCN2, HCN3, HCN4, KCNA1, KCNA10, KCNA2, KCNA3, KCNA4, KCNA5, KCNA6, KCNA7, KCNB1, KCNB2, KCNC1, KCNC2, KCNC3, KCNC4, KCND1, KCND2, KCND3, KCNF1, KCNG1, KCNG2, KCNG3, KCNG4, KCNH1, KCNH2, KCNH3, KCNH4, KCNH5, KCNH6, KCNH7, KCNH8, KCNJ1, KCNJ10, KCNJ11, KCNJ13, KCNJ14, KCNJ15, KCNJ16, KCNJ18, KCNJ2, KCNJ3, KCNJ4, KCNJ5, KCNJ6, KCNJ8, KCNJ9, KCNK1, KCNK10, KCNK12, KCNK13, KCNK15, KCNK16, KCNK17, KCNK18, KCNK2, KCNK3, KCNK4, KCNK5, KCNK6, KCNK7, KCNK9, KCNMA1, KCNN1, KCNN2, KCNN3, KCNN4, KCNQ1, KCNQ2, KCNQ3, KCNQ4, KCNQ5, KCNS1, KCNS2, KCNS3, KCNT2, KCNU1, KCNV1, KCNV2, NLGN1, SCN10A, SCN11A, SCN1A, SCN1B, SCN2A, SCN2B, SCN3A, SCN3B, SCN4A, SCN4B, SCN5A, SCN8A, SCN9A, SHANK1, SHANK2, SLC17A7, SYN1, SYP

Column: 41467_2025_68048_MOESM11_ESM.xlsx-Fig_S7C-Gene
Genes (19): GRIN2C, GRM1, KCNA2, KCNA4, KCNB2, KCNC1, KCNC4, KCNH2, KCNH8, KCNJ6, KCNJ9, KCNK15, KCNK2, KCNK3, KCNN2, KCNN3, SCN1B, SLC17A7, SYN1
